Gene lists read by software from the paper's tables and supplementary files (Rummagene). Names were converted to human gene symbols, whatever the organism studied; row order is not kept.

Genes (760): IDO1 KISS1 AMBN CD22 CHRM1 FAM120C ZFPL1 S1PR5 BCL6B TIPE2 RASIP1 PHKG2 OR1Q1 LIM2 KIFC2 OR1M1 SRRM2 FRMD8 ACIN1 CABP5 ITGAD OR7C1 CPA3 HAUS4 TBC1D10B SLC6A8 OR1L3 GPR31 ZNF197 RPGRIP1 TRPT1 MRPL52 LIN37 CHD3 PROSER3 ERF ABHD4 POU2F2 CA11 RFX1 PXDNL KCNJ14 EML3 NFKBIL1 MMP12 BTBD18 OR10G6 ZNF576 SPRED3 FLT3LG TIMM8B CCHCR1 ACP7 PALM3 DBP TATDN2 CCDC74B CCNP PCMTD2 SWSAP1 CMTM5 ITPKC ATP6AP1 SPMIP8 BAZ2A ABCD1 CPT1C SLC39A4 ZSWIM4 USP11 TRPM4 PLAAT4 TEX15 APEX2 ZCWPW2 GRIPAP1 VWA7 MAP3K11 TTC23 GARIN5A TSLIG3C CRYGC FBXL19 PLAUR KANK2 RGL3 TMEM88 SERTAD1 AVPR2 OR10Q1 DVL2 GKN1 CIMAP1D ARG1 PRRC2A DGKA CRB3 TAAR6 UNC5CL CCDC159 PPFIA3 ARHGAP27 SHBG UPK1A PHLDB3 LRRC53 ANKRD23 IKBKG LGALS9C SLC10A3 PTPRH ABHD16B CCIN FBRS GIMAP4 SAC3D1 TEKTL1 PRX TEFM KCTD11 TCF19 PSPN ATF5 OXER1 ZNRD2 STAP2 SAPCD1 PEG10 SRSF9 LMTK3 TAS2R1 TULP2 PPP6R1 CCNQ SH2D6 TP53 TBC1D10C VN1R1 CCDC83 MYL6B SPIB FSCN3 CEACAM7 EBPL KIRREL2 SFTPB GDI1 JRKL MAP3K10 CHMP4A TBX6 CCDC182 MAPK3 C2CD4D RCOR2 GAL3ST3 PRMT5 KMT5C PGAM2 OR8J3 THAP2 IPO4 PLCB3 RTN2 NFKBIB ZDHHC24 GPR45 TNS2 GATA1 ARL4D BEST2 CYB561D1 CIC PIM2 RCE1 EHBP1L1 NOSIP AKR1C1 FKBPL ZNF30 MORC1 RIPK3 TREX2 GUCA2A PET100 PRDX2 WDR87 SART1 PPP1R12C FITM1 ANKRD45 APOM FPR3 ARAF B4GALNT2 PRSS53 SLC25A53 NAT16 FOXH1 TMEM150B ANKRD53 TEAD2 CLEC11A KDELR1 LRP10 EFCAB8 STAC2 SYT5 NUCB1 KCND1 GPR150 OR10D3 CACNG6 ITLN2 CALM3 SCYL1 PSMA8 MMP25 PRDX5 DNAH6 PLXNB3 MUS81 OR2T29 CNTROB GRWD1 GLS2 LRRC8E CTF1 FAM53C HTR3B TAOK2 ESRRA RHBDL2 CFL1 HCFC1 INSL5 EFEMP2 STX4 EEF1AKMT3 EMC9 FBXO24 PRND CIMAP1C DCDC1 ENAM CIB4 ODAD1 PLEKHA4 PRKACA OR5C1 POLM SCAND1 FIS1 GNB2 AKNA DNAH14 BBS1 AP2A1 TMEM91 EMP3 RABEP2 GTF2IRD2 SYNGR4 REC8 PELI3 SH2B1 OR51A7 SOWAHB SPACA4 OR52A5 PLOD3 TTC5 L1CAM DNASE2 OR2T5 TSKS ADGRE3 AVIL BGN FOXA3 DNAJC4 EXO5 APOE SLC7A7 HOMEZ SIGLEC8 LRRN4CL CD248 SHANK1 TMEM205 FAM241B GNL1 SLC35E3 TOX4 CORO1A PTGIS ARMC12 CD33 SHISA7 WDR49 IGLON5 HIGD1C LDLRAD2 IL27RA RHBDD3 CDK20 SLC35G3 NXPH3 RETNLB RCN3 ZNF577 OR51S1 PRODH2 KMT2B OLIG1 ATG16L2 EGLN2 OPA3 RASGRP4 TTC23L CFAP157 WAS PHF1 TMEM86B ZNF500 FFAR1 AIF1L KCNK6 KCTD13 ELK1 CADM4 ASGR1 MAP4K1 HSPB6 OR2T27 BRMS1 HSD17B8 KLC2 ADCY4 NTF4 TMEM143 RAB2B S100A5 ADGRF3 DOC2A AMHR2 NAALADL1 GADD45GIP1 ABT1 PRXL2B FGFBP3 TEX26 NAT14 BCAM LAIR2 CATSPERQ ALAS2 CXXC1 SPRYD4 NANOS2 LSR ATL3 IRF2BP1 CXCL11 TIGD2 DNAH2 TERF2IP BAD OR6C65 PDZD4 ECT2L CCDC17 ZNF583 RRAS PRSS8 VSIG10L LYPD3 CD68 SLC12A6 DENND1C TRIB3 RENBP DNAJC30 HOXD1 ENTHD1 ALOX12B GPR151 PLD2 TMC4 SYP GPBAR1 NOVA2 OR2B3 TEP1 SLC33A2 MED25 RIBC1 OXA1L PPP1R3F MORN1 COX7A1 CYB5D1 REM2 PNMA1 TSPAN16 RPS6KA4 CLIC1 GAPDHS HOOK2 MEGF8 PIP4P1 ACP4 RAB1B B4GALNT1 TNFSF12 STKLD1 BCAT2 HIGD1B CEBPE RTP1 ZNF385A RLN3 MAMSTR FBXW12 ALKBH7 LDOC1 RABAC1 UFSP1 TMEM254 BAIAP3 SPNS1 PCED1A HSPB9 MACROD1 FUZ GPR108 ADAT3 TMC8 MARCHF9 TRMT1 ARHGEF1 ARL6IP6 FAM151A GDPD3 CDH24 ODAD3 GPR173 DNAAF3 SAXO4 COX4I2 PARP2 MPDU1 PCP2 NAGS SLC9C1 SPAG5 IL26 GMPR2 KCNN4 DMAC1 TSEN34 CDC50B IRF9 BANF2 HUWE1 EPN1 ZMYND15 DNAH11 PPP1R35 FAM89B KREMEN2 CEP72 ZNF526 FAM187B YPEL3 ZBP1 ANKUB1 ATP2B3 OR2F1 EPS8L1 CHRNB1 TIMP1 CIART ALDH16A1 TMEM147 YIPF2 NUDT22 ADH4 XRCC1 ARR3 RMND5B SLC44A4 KLC3 TSC22D4 CFAP119 B3GNT8 ZBED5 RNF31 PGBD4 PRLH NPHS1 APLP1 TSPAN31 GRAMD1A ARRB2 BCL7C TM9SF1 GPR84 TFPT PSME1 ARHGEF25 NCCRP1 SPHK2 PAX8 ACY3 BAG6 FAM47E OR2T11 GPR137 CCDC88B NCKAP5L MEDAG ZNF653 PPP1R3E ZCCHC3 CUTA LYL1 OR11H4 FXR2 SLPI OR52N2 ITGB7 PSME2 OR1K1 LENG9 MDP1 IER2 CD37 BICDL2 TSSK4 PACS1 B3GAT3 HIF3A SNX15 BTNL9 PAQR4 NFE2 LTBP3 MRO RAB3D PSMB11 CROCC2 SOAT2 IFNA4 PGLYRP3 ABHD16A SERPINI2 OR11H6 SLC25A23 SLC22A17 MIA OR10V1 AIF1 ASPRV1 OR52N4 DOCK6 PHF23 TUBB4A TINF2 PLPPR2 NFATC2IP NCR3 AMZ2 AQP6 IL22 DUSP9 KCNAB3 YIF1A RNASEH2A TMEM156 DUSP2 PRRG2 IRF3 EFS AXL RELA FERMT3 HAS1 RGL2 MBD1 NYAP1 DDX39A SIX5 ADGRE1 CLN3 NDRG2 CD84 CNOT3 PIH1D1 TMEM150A RETN CHRNE CD2BP2 NUMBL DDIT4L HES3 NECTIN2 RNF183 TBC1D17 CDKN2D MMP19 FGD1 PRKCSH KRI1 INO80E ALKBH6 OR1C1 SLC25A18 ZDHHC11 RAD51AP2 STX10 OR52B4 UXT FUT2 KIAA1586 SLC6A16 CNFN ZBED8 CDC42EP5 GSK3A LAGE3 PKMYT1 TTC9C MROH7 MMP14 THTPA DNMT3L ZNF646 TSSK1B FGF21 IFI44L TIGD1 HSD17B14 IZUMO2 TNNT1 GNG8 CPVL NTN5 BRSK1 CC2D2B NELFE TMEM187 CCDC22 WRAP53 TIMM29 LGALS12 LGALS9 OR10S1 ASF1B KCNK4 HAUS7 ANKLE1 IL25 CCDC87 UBL4A JUNB UPK2 PSRC1 THOC6 GPHA2 KLHDC9 NFATC4 CCDC81 OR10J1 AKR1C3 PXMP2 PPP1R13L BCL3 GKN2 VMAC PELP1 ANXA9 SLC25A45 PLXNA3 CGREF1 MZT2A NRM GPANK1 FCRL4 SLC1A5 CYP2F1 SLC3A2 ZNF784 DPP3 GOT1L1 PSMB8 EPSTI1 PIP5KL1 STXBP2 DXO WDR74 PRSS16 LPCAT4 PIR ORAI3 RBCK1 CDIPT MYPOP SMG9 ARHGAP11B KHNYN CST6 PLSCR3 NR1H2 ZDHHC19 DCAF11 PODNL1 TREH TDRD10 RASGRP2 KDM6B SLC7A8 CALML6 SLC43A1 CCNB1IP1 PIWIL4 FAM131C RNF181 OR2V1 RIMBP3C FBXL6 TNF SYN1 POU5F1 CALCOCO1 ACAP1 RBM42 VAMP5 GSTP1 LEP UCMA PTGIR TTYH1 TIMM17B EPOR OR4F5 PRR14 SLC52A1 WHR1 WDR6 OR5L1 GARIN1A METTL21A IRAK1 PNCK TRIM44 JPH4 THAP8 MYH14 ABCB5
Column: 12864_2018_5407_MOESM1_ESM.xlsx-Table_S2-Table_S2_List_of_missing_genes; 12864_2018_5407_MOESM1_ESM.xlsx-Table_S5-Table_S5_Missing_gene_tblastn_against_bird_genomes
Caption: were download from GenBank. Zebra finch samples were obtained from the Beijing Zoo (Additional file**1**)  Description of RNA-Seq data sets, recovered missing genes, mapping, expression related data. Table S1. Overview of RNA-Seq data used in this study. Table S2. List of missing genes investigated in this study. All genes were from Zhang et al. [3] and Lovell et al. [4]. Table S3. Missing genes recovered by analysis of five bird transcriptomes. Table S3A. lists the evidence supporting the presence of missing genes as described both in Zhang et al. [3] and Lovell et al. [4]; Table S3B. list the genes which have not been recovered and appear to be truly absent from the avian genome. Table S4. Mapping information of recovered missing genes in the bird genomes and homologs in SWISS-prot. Table S5. Missing gene tBLASTn against the bird genomes. Results of human homologous protein sequences blasted against the 5 bird genomes. Table S6. GC-content of high-confidence genes in five birds. Table S7. Co-linear analysis of presumed missing blocks in chicken and other animals. Table S8. Tissue-specific expression index of high-confidence genes. Table S9. The number of related studies of 446 high confidence genes in PubMed. Searchers were carried out using official gene symbols. Table S10. List of 34 new annotated missing genes in the chicken genome (Galgal5). We used the missing gene list to search the new annotation from the Galgal5 reference compared with Galgal4 reference. (XLSX 590 kb)

Genes (113): TTC23L ZBED5 ZBED8 GPBAR1 NRM RETNLB CXCL11 FITM1 PPP1R3F LAIR2 ANKUB1 SAPCD1 ARL6IP6 CCDC182 SLC9C1 TMEM187 ITLN2 ZCWPW2 TSPAN16 NCR3 GARIN1A NFKBIL1 MRO ODAD1 CATSPERQ PRND CCDC74B NUDT22 TMEM156 PXMP2 PNMA1 INSL5 FAM187B TIGD1 EBPL VN1R1 CACNG6 SERTAD1 UCMA FFAR1 SLC33A2 ASPRV1 AMBN TTC23 IL27RA WDR87 TEX26 FSCN3 ODAD3 PLAUR SHBG TEX15 CTF1 CLEC11A SPACA4 CCDC159 SPRYD4 FUT2 KLHDC9 PROSER3 CIMAP1C DCDC1 TEFM FAM241B ALKBH6 LDLRAD2 SPMIP8 RETN TREX2 RHBDD3 NECTIN2 CCNB1IP1 SAC3D1 NAGS TAS2R1 APOM TSKS DXO CD22 VMAC PEG10 PGBD4 PPP1R35 TDRD10 ZBP1 FBXW12 LDOC1 WDR49 RIBC1 KISS1 IZUMO2 IL26 MDP1 VSIG10L ACP7 UPK2 GPR150 DPP3 CNTROB PCED1A EXO5 ENAM NAT16 TEKTL1 DDIT4L NFATC2IP MEDAG NAT14 EFCAB8 PRXL2B SWSAP1 TREH TNFSF12
Column: 12864_2018_5407_MOESM1_ESM.xlsx-Table_S3-Table_S3A_Evidence_supporting_the_presence_of_446_genes_in_five_birds

Genes (749): APEX2 CEP72 SHISA7 WDR74 BCL7C ARHGAP27 LRRN4CL GPANK1 TMEM150A PELP1 AMHR2 ZDHHC24 GARIN1A ARL6IP6 ARL4D PALM3 ADGRF3 MEGF8 BAD RABAC1 CIB4 SART1 KLC3 LDLRAD2 CXCL11 RAB2B GPR151 CALCOCO1 PRKACA YIF1A ALKBH6 ADGRE3 PLXNA3 GADD45GIP1 MYH14 TMEM156 SAXO4 TP53 CALM3 HAUS7 PRSS16 ABT1 PGLYRP3 NAT14 ALOX12B IL27RA CNOT3 IER2 NCKAP5L SLC6A8 BAZ2A BGN NAALADL1 CCNB1IP1 PLSCR3 RELA TIMM8B SLC44A4 PSMA8 GRAMD1A PRDX5 ANKLE1 GSK3A OR2T27 FAM89B EFEMP2 ZDHHC19 CYB5D1 DNMT3L GRWD1 PLD2 CDKN2D PRMT5 CORO1A ZNF583 AIF1 JUNB GRIPAP1 EMP3 TNS2 VSIG10L RIBC1 ZNRD2 ASF1B TSEN34 TEX26 TAAR6 PLXNB3 APOE UNC5CL FOXH1 ENTHD1 GAL3ST3 COX7A1 HUWE1 GPR31 ZSWIM4 ARG1 YIPF2 CMTM5 NRM EMC9 ITPKC DGKA MYPOP LYPD3 ANXA9 GPBAR1 TIPE2 PSME2 ATL3 TOX4 KIAA1586 CA11 AMBN B4GALNT2 BTBD18 OR5L1 HSPB9 ATG16L2 LIM2 IRF2BP1 BRSK1 SCAND1 GUCA2A CRB3 DNAH2 INSL5 ERF PPP1R35 MAP4K1 LGALS9C ABCB5 FAM47E RASGRP2 KHNYN PRRG2 CCIN UFSP1 EPS8L1 TDRD10 TSPAN16 PPP6R1 SNX15 NDRG2 CCNP MUS81 RTN2 TEP1 TBX6 DDX39A OR52N2 CYP2F1 LEP PROSER3 CHRNE CATSPERQ GPR84 SCYL1 RHBDL2 LMTK3 FAM151A AVPR2 OR52N4 KCNAB3 ZNF784 TTC5 PARP2 PCMTD2 TMEM150B NFKBIB OR10S1 ARAF OR6C65 MMP19 GLS2 ZNF646 JRKL PRRC2A TTYH1 NFE2 CYB561D1 GNL1 LRP10 THTPA FERMT3 ABCD1 OR2T29 EPN1 CCDC88B TMEM88 BAG6 ADAT3 TNNT1 GNB2 DENND1C STAP2 PRSS53 HOXD1 LIN37 CNTROB CCDC74B RENBP RASIP1 OR11H6 HES3 PXMP2 TULP2 CABP5 CCDC81 PLAAT4 BEST2 SLC52A1 SLC39A4 DOCK6 SLC25A45 ORAI3 MYL6B GDI1 NOSIP STX10 DNAJC30 ZBP1 TMC4 GPR137 ALAS2 PNMA1 KIRREL2 DCAF11 POU2F2 NYAP1 ASGR1 OR52A5 PPP1R3E RLN3 C2CD4D ALDH16A1 JPH4 OR4F5 SPRED3 SLC25A23 MEDAG SFTPB S1PR5 CFAP157 PRKCSH CPA3 PPP1R12C DUSP2 STX4 PGBD4 ZNF577 SYNGR4 FBXL19 PIP4P1 CHD3 SH2D6 DBP OR1C1 PRLH CRYGC SLC33A2 RGL3 BAIAP3 THAP2 FAM131C EEF1AKMT3 EGLN2 RRAS EML3 TATDN2 WDR49 SIX5 CACNG6 PSPN UCMA ITGAD DNAH14 TUBB4A OR2V1 TMC8 NUCB1 CADM4 PLEKHA4 ZNF653 ATP2B3 HSD17B14 TSC22D4 BICDL2 TMEM205 CPVL PAQR4 OR10J1 ACP4 ODAD1 TBC1D10C TFPT TRPT1 ABHD16A RNASEH2A TSKS MARCHF9 NXPH3 INO80E FXR2 PRXL2B PRODH2 REC8 TMEM91 MIA XRCC1 RNF181 PIM2 CFL1 CCNQ GAPDHS PTGIR KMT5C GPR108 ZCCHC3 KCTD11 B3GNT8 CLEC11A WRAP53 CIMAP1D FCRL4 CCDC22 EFCAB8 RABEP2 GPR150 KDM6B MMP12 TMEM86B SLC10A3 FITM1 PIR REM2 PTPRH ABHD4 IGLON5 FIS1 PHLDB3 ZMYND15 BBS1 KLC2 OXA1L IKBKG TRIM44 MROH7 FBRS OR1Q1 CD68 BTNL9 ZFPL1 THAP8 RETNLB SLC9C1 RAD51AP2 PNCK MACROD1 TERF2IP CIMAP1C SLC22A17 MORN1 FBXW12 OR10D3 AP2A1 TTC23 CDK20 FGF21 THOC6 RAB3D CHRM1 ADGRE1 KCNN4 PSME1 SLC1A5 CGREF1 RBCK1 SYP PRR14 PIP5KL1 FGD1 SLC25A18 PTGIS SRRM2 CCDC87 PPP1R13L DXO ADH4 ZNF385A SPMIP8 OR1L3 CD248 TINF2 OR10G6 KCTD13 DNASE2 COX4I2 RIPK3 DNAH11 CCDC83 GKN1 CCHCR1 TMEM147 HAUS4 RNF183 TRPM4 OR51S1 METTL21A UPK2 SPRYD4 LPCAT4 KANK2 TMEM254 KCNK6 KCND1 NUMBL SPAG5 OR51A7 DOC2A SLC7A7 FFAR1 TIMM29 TSSK1B SHBG SLC6A16 PCED1A BCL6B PELI3 CLIC1 MED25 UXT PXDNL EFS PRX PSMB11 TIGD2 NR1H2 GPR173 SAC3D1 AKR1C3 LDOC1 GKN2 USP11 CCDC182 HTR3B GDPD3 OR10V1 GIMAP4 SAPCD1 TREH UPK1A HIGD1B TMEM187 TTC9C HOMEZ ANKRD45 NOVA2 MZT2A PODNL1 OR10Q1 NFKBIL1 PPFIA3 FUT2 CLN3 IRF3 TEX15 BANF2 SLC35G3 CFAP119 IL26 BCAM WHR1 ARMC12 KCNJ14 PHKG2 SPIB NCR3 SYN1 KMT2B RAB1B VWA7 EHBP1L1 RBM42 PIWIL4 CD22 RIMBP3C FAM120C OR2T11 L1CAM OR8J3 FOXA3 ARHGEF25 ADCY4 TREX2 PDZD4 DUSP9 MAP3K10 CDIPT ACIN1 NTN5 SPHK2 RHBDD3 OR2B3 ACY3 TBC1D17 ATF5 SIGLEC8 FUZ IPO4 MBD1 IZUMO2 AIF1L ATP6AP1 LGALS9 TMEM143 PCP2 PRND HCFC1 SMG9 GOT1L1 FKBPL LENG9 PACS1 GARIN5A RTP1 DNAH6 B4GALNT1 CUTA MAPK3 IL25 PKMYT1 CD37 CCDC17 KDELR1 TM9SF1 DNAJC4 MPDU1 ECT2L TEFM ZNF30 RASGRP4 CD33 ASPRV1 OR5C1 CTF1 GMPR2 NCCRP1 LSR SH2B1 SHANK1 NELFE DDIT4L TSSK4 MDP1 NFATC2IP HSPB6 PSMB8 TEKTL1 CC2D2B B3GAT3 DCDC1 NTF4 OR2T5 VN1R1 FGFBP3 ZNF500 VMAC PHF1 POLM PIH1D1 IRF9 RNF31 GPHA2 S100A5 AKNA PET100 FSCN3 DVL2 EXO5 SLPI PLOD3 WDR87 SERTAD1 LGALS12 CNFN CDC50B PHF23 CROCC2 PEG10 CHRNB1 AKR1C1 ESRRA WDR6 TRIB3 ZNF576 APLP1 SYT5 ZNF526 FRMD8 ARHGAP11B IFI44L NAT16 SLC3A2 ZBED5 GNG8 PSRC1 TIGD1 OR1K1 EPSTI1 HSD17B8 CCDC159 ITLN2 TIMP1 CPT1C MRO RPS6KA4 MMP25 AQP6 PRDX2 LYL1 IFNA4 RMND5B LTBP3 ALKBH7 RFX1 OR11H4 YPEL3 LAIR2 SLC25A53 SPACA4 CDH24 KRI1 SOAT2 OR1M1 ARHGEF1 SOWAHB OR7C1 IDO1 RCOR2 CXXC1 ARRB2 NAGS AVIL NANOS2 SPNS1 DPP3 CEBPE SLC7A8 CALML6 FAM187B ANKUB1 RETN IRAK1 APOM GPR45 ODAD3 FBXO24 POU5F1 DNAAF3 PPP1R3F CD2BP2 CHMP4A STXBP2 LRRC53 KISS1 HIGD1C NECTIN2 STAC2 ZNF197 FAM241B PAX8 ZCWPW2 HAS1 KLHDC9 CST6 BRMS1 NFATC4 SWSAP1 CDC42EP5 KREMEN2 OR2F1 ANKRD53 TTC23L SLC43A1 TIMM17B LAGE3 TNF TAS2R1 PLAUR ITGB7 SLC12A6 TNFSF12 SLC35E3 ZDHHC11 GATA1 NUDT22 OR52B4 CIART ZBED8 ARR3 TEAD2 CD84 FBXL6 MORC1 STKLD1 ANKRD23 ACP7 HIF3A MAP3K11 IL22 ENAM BCAT2 GSTP1 CIC RCE1 AMZ2 ELK1 RGL2 OLIG1 ACAP1 FAM53C FPR3 TAOK2 RPGRIP1 GTF2IRD2 TBC1D10B EPOR AXL TCF19 LRRC8E VAMP5 EBPL CEACAM7 UBL4A KIFC2 MAMSTR OPA3 WAS KCNK4 TSLIG3C SRSF9 HOOK2 OXER1 DMAC1 SERPINI2 ABHD16B PGAM2
Column: 12864_2018_5407_MOESM1_ESM.xlsx-Table_S3-Unnamed_1

Genes (435): TMEM147 IRAK1 PODNL1 MACROD1 TNNT1 GRAMD1A COX7A1 TTYH1 TBC1D10B PPP1R12C PRSS8 CD37 CGREF1 KCNK6 RNASEH2A ZNF784 NCKAP5L RAB3D PPFIA3 S100A5 TTC5 MZT2A GRIPAP1 RFX1 PHF23 ATP2B3 PSME1 CHMP4A PRSS53 KCNAB3 KANK2 PXDNL CIC BAZ2A OLIG1 SPRED3 EPSTI1 PRDX2 YIPF2 HUWE1 ZNF385A ECT2L TRIB3 GPR108 CABP5 PIM2 ATL3 PSMB8 AQP6 PHF1 PRRC2A ENTHD1 OR51A7 SYP SLC6A16 AKR1C3 ANXA9 RAB1B GSK3A GMPR2 EMP3 GAPDHS EPN1 MORC1 FGD1 MED25 PTGIR OR1C1 ACIN1 OR7C1 RPGRIP1 GDPD3 LMTK3 HAS1 WDR6 TIMM29 AKR1C1 STX10 PRRG2 SPHK2 NTN5 SIX5 IKBKG NELFE IER2 TSC22D4 TNS2 ABT1 PRMT5 AVPR2 ITGB7 SLC43A1 LRP10 HOMEZ SRRM2 OPA3 EFEMP2 ABCB5 PRDX5 PPP6R1 SYN1 GPR45 PGAM2 EEF1AKMT3 SYT5 ESRRA NOSIP KMT5C CUTA CDH24 FOXH1 RASGRP2 PIP4P1 AVIL ABHD16B OR11H6 PPP1R13L SLC35E3 CHRM1 EFS CNFN CXXC1 WHR1 TEAD2 FAM131C NUCB1 DBP TCF19 CPA3 THAP8 PHKG2 AIF1 KHNYN HSPB6 CD2BP2 RASGRP4 PLEKHA4 OR5L1 ARG1 MUS81 HIF3A ELK1 FAM89B WRAP53 WDR74 NPHS1 OR10G6 MEGF8 OXA1L EGLN2 MPDU1 TMEM150A OR52N4 LSR BRSK1 DNAH11 GPR173 KLC3 B4GALNT1 CHD3 KIRREL2 NDRG2 PLD2 SLC25A23 SERPINI2 ITPKC SCAND1 BCL6B CDC50B MAMSTR PLPPR2 CYP2F1 ZFPL1 RNF31 HOXD1 RASIP1 ZNF653 ARAF FIS1 SLC7A7 SPIB SLC6A8 RELA ASF1B ATP6AP1 EPS8L1 S1PR5 INO80E PSPN MMP14 ABCD1 MAPK3 AXL NFATC4 HOOK2 SLC7A8 FAM151A OR52A5 BRMS1 KCNJ14 CCDC22 APLP1 TP53 KCTD13 KCNN4 NR1H2 CALM3 XRCC1 TUBB4A PRR14 RGL3 ABHD16A PRX SH2D6 CHRNB1 SNX15 MARCHF9 KDELR1 CNOT3 CIART TOX4 UXT TRPM4 FERMT3 FGF21 CDKN2D GNB2 DUSP9 DOC2A ALAS2 AP2A1 CDIPT STX4 TMC4 MYL6B MAP3K10 EPOR ZSWIM4 NOVA2 CFL1 PARP2 CA11 GTF2IRD2 LIN37 DDX39A SLC25A18 POU2F2 PRKCSH ARHGAP11B USP11 BTBD18 PLOD3 NUMBL PTPRH ARHGAP27 TIMM17B TBC1D17 ERF MMP12 PIWIL4 SLC52A1 ARL4D PLAAT4 RNF181 GATA1 REM2 PLCB3 RCE1 ARR3 STAC2 CYB561D1 SHANK1 PRKACA SLC22A17 TIMP1 FBRS DNAH2 FXR2 RMND5B KRI1 FUZ UBL4A TMEM91 NXPH3 IRF2BP1 MYH14 ADCY4 POU5F1 EMC9 RCOR2 SLC25A45 IRF3 ARHGEF25 PRODH2 BAG6 PALM3 PAX8 DCAF11 ABHD4 SART1 SYNGR4 METTL21A SLC1A5 MAP3K11 TIPE2 FBXL19 RRAS IGLON5 GRWD1 B4GALNT2 CIB4 ORAI3 CDK20 BGN PLSCR3 IDO1 FOXA3 JPH4 JUNB MRPL52 GPR137 STXBP2 RPS6KA4 TAOK2 CPT1C THOC6 FKBPL TRPT1 SOAT2 PDZD4 OR10V1 WAS PELI3 NANOS2 ARHGEF1 ANKRD45 DNAJC4 YIF1A BCAT2 ALKBH7 SRSF9 BEST2 YPEL3 SCYL1 TBC1D10C TBX6 SPNS1 PLXNB3 GNG8 TSPAN31 GNL1 KIFC2 REC8 PSMA8 PPP1R3E GLS2 LYL1 TSSK1B ARRB2 DNAJC30 KCND1 RBM42 SLC12A6 DENND1C SLC44A4 CDC42EP5 SOWAHB PLXNA3 PELP1 KDM6B ZNF500 MBD1 NTF4 TULP2 PSMB11 PSRC1 RNF183 EML3 CLN3 COX4I2 ACY3 TSSK4 TRMT1 TFPT OR52N2 BCL7C CALML6 ACP4 TSLIG3C RCN3 AIF1L DUSP2 KLC2 BBS1 RBCK1 PNCK LRRC8E GDI1 EHBP1L1 ANKRD23 OR2B3 HIGD1C CEBPE OR52B4 MMP25 NFE2 KREMEN2 CCNP KMT2B ACAP1 CORO1A RAB2B ZNF583 PACS1 KCNK4 HIGD1B CLIC1 TEP1 MAP4K1 B3GAT3 HCFC1 ADH4 FAM120C ZDHHC11 CCDC88B IRF9 PCMTD2 DVL2 DOCK6 TTC9C CADM4 HSD17B14 PRLH SMG9 DGKA
Column: 12864_2018_5407_MOESM1_ESM.xlsx-Table_S4-Unnamed_3; 12864_2018_5407_MOESM1_ESM.xlsx-Table_S6-TableS6_GC-content_of_446_high_confidence_genes; 12864_2018_5407_MOESM1_ESM.xlsx-Table_S8-Table_S8_The_tissue-specific_expression_index_of_446_high_confidence_genes; 12864_2018_5407_MOESM1_ESM.xlsx-Table_S9-Table_S9_The_number_of_related_researches_of_446_high_confidence_genes_in_PubMed

Genes (271): IRF3 BGN SYN1 PRKACA HAS1 YIF1A EEF1AKMT3 SYT5 CDC42EP5 TRPM4 YPEL3 ATP2B3 MAP4K1 SLC25A23 CHMP4A TMEM88 PRSS53 NPHS1 ASF1B CYP2F1 RAB1B TMEM143 TUBB4A TTC9C FERMT3 KDELR1 THTPA KCNAB3 ADCY4 PTGIR VSIG10L RCN3 IRF2BP1 PACS1 SLC44A4 MMP14 STX10 ITPKC FBRS KCNK6 DUSP9 TMEM86B KCNJ14 TMC4 FKBPL PNCK FUZ DOCK6 PSMB11 HOOK2 KMT5C CRB3 CACNG6 SYNGR4 ODAD3 GMPR2 BCAT2 PPFIA3 HAUS7 WRAP53 TRPT1 SLC6A8 APOM FAM120C USP11 SERTAD1 PRX RIPK3 UBL4A APLP1 PIM2 DNAJC4 NUCB1 SAC3D1 AVPR2 PRR14 YIPF2 CDH24 WDR87 TINF2 FOXH1 GRAMD1A ARAF SLC7A7 C19orf81 JPH4 POU5F1 LRP10 HSPB6 EPN1 CPT1C PPP1R3E PTPRH TEP1 TSSK4 REC8 CCNP NTF4 RGL3 BRSK1 SLC33A2 REM2 EMP3 CCDC159 ABCD1 STX4 GLS2 TBC1D10B MAPK3 AVIL GAPDHS SPRYD4 SAPCD1 MAMSTR FGF21 CA11 RRAS CNTROB MMP25 ZNF784 TRMT1 ESRRA PPP1R3F RPS6KA4 PLXNB3 KIRREL2 ZNF385A RBCK1 BICDL2 KMT2B ELK1 ARHGEF25 TEAD2 PPP6R1 KREMEN2 C14orf119 HAUS4 FGD1 MYL6B SLC10A3 TBX6 TMEM91 LRRC8E KCNN4 RPGRIP1 FOXA3 S1PR5 PELI3 IZUMO2 SPIB RAB2B KCNK4 RASGRP4 AP2A1 TSLIG3C SNX15 SLC22A17 MARCHF9 MYPOP IL27RA SPHK2 HSD17B14 GNG8 RLN3 SLC6A16 SLC7A8 MIA AIF1 CYB5D1 RAB3D HOMEZ JUNB ZSWIM4 PSPN KLC2 PRRC2A STAP2 MAP3K10 PLXNA3 FBXL19 CLEC11A CCHCR1 WDR49 GPR173 DOC2A PALM3 PARP2 TMEM150A PROSER3 IPO4 TSPAN31 ATL3 IRF9 BCL7C ATP6AP1 PLCB3 TRIB3 APEX2 MYH14 ERF PDZD4 PSME1 KIFC2 PSME2 TIMM29 LAGE3 EGLN2 BBS1 VWA7 PKMYT1 TTC5 PAQR4 DPP3 CCNB1IP1 PRDX2 LENG9 NUDT22 NTN5 TSKS GDI1 PRSS8 TSPAN16 CD37 HIGD1C STXBP2 GPR84 SPRED3 DNAH2 NR1H2 EPS8L1 TTYH1 C14orf93 MDP1 KANK2 GARIN5A CEBPE PRRG2 KCND1 CCDC88B RETN ORAI3 TMEM187 MRPL52 TIMP1 DENND1C IGLON5 TULP2 PRDX5 EFS TCF19 CALM3 FLT3LG CDKN2D ODAD1 PLPPR2 IRAK1 RNF181 PLEKHA4 TMEM150B GSK3A SYP TM9SF1 DNAAF3 ANKRD23 CORO1A MACROD1 SERPINI2 NFATC4 TMEM205 PODNL1 HIF3A
Column: 12864_2018_5407_MOESM1_ESM.xlsx-Table_S7-Table_S7A_Co-linear_analysis_of_presumed_missing_blocks_in_chicken_and_other_animals

Genes (31): ALKBH7 NFKBIL1 SLPI PSMB11 PPP1R35 PSMA8 CDK20 STAC2 TRMT1 PHLDB3 FPR3 BANF2 SCAND1 YIF1A PELP1 CTF1 UXT RMND5B WDR74 TEX26 CHRNE IDO1 ABHD16A KLHDC9 ZDHHC24 MAP3K11 OLIG1 SART1 DBP PSMB8 TIMM29
Column: 12864_2018_5407_MOESM1_ESM.xlsx-Table_S10-Table_S10_Annotation_of_34_missing_genes_in_the_chicken_Galgal5_genome_but_missing_in_Galgal4_genome

Paper: PMC6321700
